Source: Rummagene, which extracts columns of genes from supplementary tables. Genes are given as human symbols even where the study used another organism, and not in the table's order.

Genes (70): ZNF747 THRB SIRT1 SPTBN1 HMG20B RBMY1F LARP1 AHNAK LEF1 ZFPM2 SSH3 FAM171B ZNF436 ZC3H15 ANXA13 ZNF512 ERCC6 HMGB1 ZNF317 RBM42 ATF7 SELENOH HOXC10 YEATS4 ZNF697 ASCL4 JMJD4 HNRNPAB CRX SSRP1 HBP1 ZNF169 ZNF101 ST18 RING1 PRDM15 PIN4 BCL6B LSM5 NEUROD6 LSM6 PRDM5 SCML4 PRDM7 UBE2K STAU2 BHLHE40 ALDH18A1 MCM2 UNKL ZEB2 ZNF414 BACC1 PGK2 FOXP2 HNRNPF HEATR1 ANXA1 PEBP1 PHB2 SMARCE1 ZSCAN2 HNRNPUL1 ALG13 GLI3 ZNF688 ZBTB40 A1CF PDE4D AFF1
Column: 41375_2025_2736_MOESM9_ESM.xlsx-Feuil1-Supplementary_Table_1_Interacting_proteins_detected_in_incPRINT_screen_with_CRNDEh-MS2

Paper: PMC12589119
